Paper: PMC6406276
Source: Rummagene, which extracts columns of genes from supplementary tables. Genes are given as human symbols even where the study used another organism, and not in the table's order.

Column: cells-08-00173.nxml--Macrophage_Markers
Caption: culture systems expressed significantly less CD86 than untreated macrophages, p < 0.05 (Figure 4C), **Table 2**  DBMSC (CMDBMSC, SFDBMSC, and ICDBMSC) effects on macrophage expression of different functional markers, costimulatory molecules, co-inhibitory molecules, antigen presenting molecule, inflammatory cytokines, and anti-inflammatory markers as compared to untreated macrophages by flow cytometry recorded by mean of fluorescent intensity (MFI). Increased (↑, p < 0.05), decreased (↓, p < 0.05)), and no change (p > 0.05)CD14CD163CD204CD206CD36B7H4CD80CD86CD273CD274HLA-DRIL-1βIL-6IL-8IL-12IFN-γTNF-α
Genes (6): CD14, CD163, CD36, MRC1, MSR1, VTCN1

Column: cells-08-00173.nxml--Costimulatory_and_HLA_Molecules
Genes (5): CD274, CD40, CD80, CD86, PDCD1LG2

Column: cells-08-00173.nxml--Markers
Genes (11): CD14, CD163, CD274, CD36, CD80, CD86, IL6, MRC1, MSR1, PDCD1LG2, VTCN1
